Source: Rummagene, which extracts columns of genes from supplementary tables. Genes are given as human symbols even where the study used another organism, and not in the table's order.

Genes (7): EPPK1, FBXW7, KMT2C, MUC16, PBRM1, ROBO2, WT1
Column: 12885_2024_12679_MOESM1_ESM.xlsx-Table_S1-Table_S1_The_number_of_patients_tested_and_the_number_of_patients_with_mutation_for_each_gene

Genes (9): BCORL1, CCND3, CEBPA, DDX11, DNMT3A, IDH1, IDH2, NRAS, TET2
Column: 12885_2024_12679_MOESM1_ESM.xlsx-Table_S1-Unnamed_2

Genes (9): ATRX, EP300, EZH2, GATA2, KIT, KMT2D, RUNX1, STAG2, TP53
Column: 12885_2024_12679_MOESM1_ESM.xlsx-Table_S1-Unnamed_4

Paper: PMC11301825
